Paper: PMC4327154
Source: Rummagene, which extracts columns of genes from supplementary tables. Genes are given as human symbols even where the study used another organism, and not in the table's order.

Column: supp_msu327_Hallast_TablesS1-3_5-11Revised281014.xls-TableS9-Unnamed_3
Caption: Supplementary Data
Genes (12): AMELY DDX3Y EIF1AY KDM5D NLGN4Y RPS4Y1 RPS4Y2 SRY TBL1Y USP9Y UTY ZFY
